Gene lists read by software from the paper's tables and supplementary files (Rummagene). Names were converted to human gene symbols, whatever the organism studied; row order is not kept.

Genes (5): CD68 CD8A IDO1 NCAM1 TNFRSF18
Column: CTI2-13-e1522.nxml-Table_3-Unnamed_2

Genes (38): ARG1 BAD BCL2 BCL2L11 BCL6 CD14 CD163 CD27 CD274 CD276 CD34 CD4 CD40 CD44 CD68 CD80 CD8A CEACAM8 CTLA4 ESR1 FOXP3 GZMA GZMB HAVCR2 ICOS IDO1 IL7R LAG3 NCAM1 NF1 PDCD1LG2 PTEN PTPRC S100B SMN1 STING1 TNFRSF18 VSIR
Column: CTI2-13-e1522-s001.docx-0-Proteins

Paper: PMC11257771
